Paper: PMC12635793
Gene lists read by software from the paper's tables and supplementary files (Rummagene). Names were converted to human gene symbols, whatever the organism studied; row order is not kept.

Column: br-24-01-02080.nxml-Table_I-Target
Genes (6): CELSR3 DLL3 FOLH1 GPC3 PSCA STEAP1
